Gene lists read by software from the paper's tables and supplementary files (Rummagene). Names were converted to human gene symbols, whatever the organism studied; row order is not kept.

Genes (43): NATD1, ZNF329, BIRC2, SNX13, MAP3K3, NPIPB4, MAP3K10, HOXA7, CLU, CD247, DIAPH2, SOCS1, RBMS3, IMPA1, KLHL28, ZFP1, COX15, OGT, BRWD3, AFF3, TAMALIN, LARS2, CRABP2, SMTN, TRIM27, FBXO46, LAIR2, FYN, RIN3, NBPF20, IL2RB, CTSW, GNLY, ZNF773, ZNF704, ZNF35, SPINK2, TMEM170B, YY1AP1, CPT1A, APOBEC3G, DNAJC12, MACIR
Column: 41392_2023_1511_MOESM2_ESM.xlsx-E6b_Regulatory_unit_top_genes-Unnamed_346
Caption: to various clusters using well-established sets of marker genes (Fig. 3c and Supplementary Data **1**)  Supplementary Data 1

Genes (48): AJUBA, RTN4, CD44, TPRG1, THSD4, NPPC, PSAP, DSE, KRT15, CD5L, DST, WNT10A, PLD3, ALDH3A2, TDP2, EFEMP1, SCD, MARVELD1, NTF4, SPRY1, CTSD, TMEM109, DLK2, SNAI2, ABCA1, SMC2, SOD2, RAB34, ATP1B3, TP63, SPOCK3, LGALS3BP, RETREG1, STOM, SLC1A5, COL7A1, SERPINF1, FXYD6, BCAM, ICAM4, PRNP, NTF3, ISLR, ARHGAP24, LAMB3, FLRT3, ANOS1, ZFP36L2
Column: 41392_2023_1511_MOESM2_ESM.xlsx-E6b_Regulatory_unit_top_genes-Unnamed_347
Caption: to various clusters using well-established sets of marker genes (Fig. 3c and Supplementary Data **1**)  Supplementary Data 1

Genes (49): TRAF5, RGS1, NR4A3, MTHFD2, GPR137B, CCDC28B, SLC7A11, LAMP3, IL4I1, RELB, ATF5, TNFAIP8, STK4, BANP, FSCN1, CCR7, COXFA4L3, HLA-DQA1, ARHGAP31, IL7R, RGS2, PDE4A, CEACAM4, GPR183, TTYH2, BCL2, RAB8B, IRF4, CXCR4, TCTN3, MALT1, CSF2RA, CMTM6, NINJ1, SERPINB9, PDE4B, GABARAPL2, ASMTL, CD5, REV3L, RHOF, RFTN1, PLEK, CST7, USP12, TNFSF13B, REL, NFKB1, CD83
Column: 41392_2023_1511_MOESM2_ESM.xlsx-E6b_Regulatory_unit_top_genes-Unnamed_348
Caption: to various clusters using well-established sets of marker genes (Fig. 3c and Supplementary Data **1**)  Supplementary Data 1

Genes (43): HLA-DOA, RAD51B, FLRT2, ZFHX2, POLA2, FAIM2, RUBCNL, MUC5B, ZFYVE26, ADORA1, KSR1, KLC3, SLC34A2, FAM111B, MUC19, FCGBP, NEUROD2, RFTN2, FAXDC2, BEND5, COX7A1, HOXB3, HPDL, ITGA7, SLAMF7, INSR, PPP1R16B, NKX3-1, MSLN, HMGCS2, KDR, BRSK1, BPIFB2, MYL9, PDCD1LG2, GOLM1, PARVB, LILRB1, IFNA1, CEACAM6, EMILIN1, HOXB2, TCF21
Column: 41392_2023_1511_MOESM2_ESM.xlsx-E6b_Regulatory_unit_top_genes-Unnamed_349
Caption: to various clusters using well-established sets of marker genes (Fig. 3c and Supplementary Data **1**)  Supplementary Data 1

Genes (49): CCL4L2, EGR1, JUNB, KLF4, CSF1, ZPR1, CXCL2, IER2, SERPINA1, CCL3, ABL2, PLIN2, EGR2, JUN, CCL3L1, CD83, IFI30, RHOB, C5AR1, ITGA8, CREB5, DUSP1, PLTP, SLC46A2, INHBA, KLF10, ARID5A, OASL, TSC22D3, ZFP36, IL1B, BTG2, CXCL3, RND3, CCL3L3, PPP1R15A, FOS, NFKBIA, ATF3, CXCL8, CD300C, CD40, TNF, ZNF443, KLF6, DDIT3, SNAI1, CD68, CITED2
Column: 41392_2023_1511_MOESM2_ESM.xlsx-E6b_Regulatory_unit_top_genes-Unnamed_350
Caption: to various clusters using well-established sets of marker genes (Fig. 3c and Supplementary Data **1**)  Supplementary Data 1

Genes (49): PPIL1, HERC2, ARMCX4, NUP58, MYO19, CDC20B, PDE7A, NDC1, RFC2, HNRNPAB, ILF3, PAQR4, HELLS, XRCC2, CCNO, CHAF1A, DHFR, FST, ANKRD11, ARMC1, POLE3, PTMA, TIMELESS, EZH2, ZGRF1, MAPDA, HNRNPUL1, CARHSP1, MYCL, EIF1AX, HNRNPU, TOPBP1, YWHAH, H2AZ1, ALDH1A3, RBM27, FUS, SMARCD1, BRI3BP, SF1, NHP2, SMIM13, ZNF678, PHF10, PIGW, POLH, AMZ1, PIGX, UBTF
Column: 41392_2023_1511_MOESM2_ESM.xlsx-E6b_Regulatory_unit_top_genes-Unnamed_351
Caption: to various clusters using well-established sets of marker genes (Fig. 3c and Supplementary Data **1**)  Supplementary Data 1

Genes (49): ADGRA3, HERC6, CPNE7, SECTM1, IPPK, TNS1, FAS, CCDC142, USP32, SLC28A3, WARS1, SDK1, GBP4, KCNJ15, MAST4, FAM53C, CASP8, ZNF528, SLFN5, IRF1, C3, TNFAIP2, NOS2, CX3CL1, TNFSF10, CIITA, ZNF605, IFIT3, SLC34A2, DGLUCY, ICAM1, CXCL10, TRIM31, BATF2, CXCL11, IFIT2, STARD5, NTN1, CEP68, CCK, PSCA, BIRC3, DNAJC6, MMP25, TAP1, IFI44, OAS3, TYRO3, LIMK2
Column: 41392_2023_1511_MOESM2_ESM.xlsx-E6b_Regulatory_unit_top_genes-Unnamed_352
Caption: to various clusters using well-established sets of marker genes (Fig. 3c and Supplementary Data **1**)  Supplementary Data 1

Genes (39): GCLC, TXN, GSDMB, L3MBTL1, GPX8, DDX3Y, SERPINB7, PARP14, PRKG1, STON2, KIFBP, GABRE, NLGN4Y, S1PR2, SLAMF7, FILIP1L, USP9Y, RBMS3, ZBTB16, ZFY, SORD, COBL, CCN2, NPRL2, NME1-NME2, ST8SIA4, ATXN1, DGKH, UTY, WNT2B, SDK1, GSTT1, CD160, KDM5D, FERMT2, ADORA2B, HLA-G, CLEC2D, EIF1AY
Column: 41392_2023_1511_MOESM2_ESM.xlsx-E6b_Regulatory_unit_top_genes-Unnamed_353
Caption: to various clusters using well-established sets of marker genes (Fig. 3c and Supplementary Data **1**)  Supplementary Data 1

Genes (43): UGCG, B3GNT7, HMGCS1, JUND, SIK1, SIN3B, LDLR, MYADM, RAB11FIP1, RDH10, BDKRB2, UBE2D1, PLEKHF1, TIMM50, TTC9, PKIA, MUC4, HMGCR, GLS, FAM120A, CARD14, ANKRD28, MACC1, CD200R1, RNF223, KCNE3, PTPRH, CYTH1, CTH, FAM193B, ABHD2, NEDD9, MUC5AC, CHST1, SIRAL2, KLF6, BAIAP2, ZZZ3, H3-5, KIAA1549, SMIM14, DSEL, NLN
Column: 41392_2023_1511_MOESM2_ESM.xlsx-E6b_Regulatory_unit_top_genes-Unnamed_354
Caption: to various clusters using well-established sets of marker genes (Fig. 3c and Supplementary Data **1**)  Supplementary Data 1

Genes (49): SLC35E2B, ZNF106, SRGAP3, TTC3, COQ8B, KIAA0232, GOLGB1, ZNF33B, TTC6, KTN1, FLNB, PTPRF, ACSS1, TMEM131, ANK3, KIAA1671, ZKSCAN1, MLXIP, SPTLC2, TNRC6B, DDR1, SYNE2, RB1CC1, BCLAF1, STIM2, ECHDC2, CYB561, BPTF, ATP2A2, CD164, ATXN2, DYNC1H1, WNK1, KIF21A, PHIP, DENND2B, GTF2I, ZNF33A, UBE2H, GCC2, MSI2, CMTM4, DUOX1, NFE2L1, SLC20A2, DDX17, SCAMP4, ARFGEF3, CPLANE1
Column: 41392_2023_1511_MOESM2_ESM.xlsx-E6b_Regulatory_unit_top_genes-Unnamed_355
Caption: to various clusters using well-established sets of marker genes (Fig. 3c and Supplementary Data **1**)  Supplementary Data 1

Genes (46): PRODH, GALNT16, UPK1B, HEMK2, AMHR2, TNNC2, PTGIS, LAMA4, NOTCH3, NFATC1, KPNA5, FAM228B, ZNF358, WARS2, FTO, SYNPO2, FICD, MS4A2, DES, SYNGAP1, ZNF284, ZNF713, LPAR3, ROBO3, ERCC2, RYBP, PLAA, SEC14L3, DNMBP, UBAP1L, PPP4R4, KDM8, CRYBG3, DNAH1, MYH11, PRUNE1, CAVIN2, SLC25A43, TMEM71, C10orf67, GP9, MMRN1, CLEC16A, SRP19, POLQ, CLEC9A
Column: 41392_2023_1511_MOESM2_ESM.xlsx-E6b_Regulatory_unit_top_genes-Unnamed_356
Caption: to various clusters using well-established sets of marker genes (Fig. 3c and Supplementary Data **1**)  Supplementary Data 1

Genes (50): BOLA3, UQCRQ, POLR3GL, FAM174C, GPX4, TMX4, TMEM147, DGCR6L, TMA7, PYURF, DCTD, FADS3, MCRIP2, LSM4, KXD1, SELENOK, NENF, NDUFAF8, TMEM219, MPC1, SIVA1, CISD3, ZNF706, COPS9, SPG21, SNAPC5, CHLSN, TOMM7, UBE2D4, HDDC2, RBM3, ISCU, HMBS, ATP6V0E2, MTG1, YBX1, GTF3A, RILP, PPDPF, OST4, GUK1, SRM, TPT1, PSMG4, ARL6IP4, B4GALT7, ATOX1, PCBP2, JTB, BBLN
Column: 41392_2023_1511_MOESM2_ESM.xlsx-E6b_Regulatory_unit_top_genes-Unnamed_357
Caption: to various clusters using well-established sets of marker genes (Fig. 3c and Supplementary Data **1**)  Supplementary Data 1

Genes (31): NXN, GKAP1, C5orf63, KCNH3, TMCO5A, NRBP2, BICD1, XXYLT1, C2orf81, SARS2, MCM9, TTC7B, AP3S2, TTC28, GJC1, LYG2, SCFD2, RAP2A, FOXP2, SHLD3, WDR47, ZDHHC15, ANGEL1, EYA4, MIA2, IRX5, SAMD8, POMT2, ZNF665, ATF2, PDE10A
Column: 41392_2023_1511_MOESM2_ESM.xlsx-E6b_Regulatory_unit_top_genes-Unnamed_358
Caption: to various clusters using well-established sets of marker genes (Fig. 3c and Supplementary Data **1**)  Supplementary Data 1

Genes (47): CAMK2N1, SCEL, SCT, BPGM, SLC29A4, TCP11L2, FBXO32, CDKN2A, SPSB3, IL23A, EMP1, TENT5B, TMPRSS11B, H2AC25, TMPRSS11E, H1-2, MAL, LPIN1, AVPI1, CRNN, KRT13, MAP1LC3A, H4C8, FOXE1, PGAM2, ARL4C, SPRR3, IL2RG, PDE9A, SPNS2, H2AC6, TMEM40, ECM1, DAGLB, TMPRSS2, LY6K, KRT78, SGTA, ITGA1, KIFC3, MUC21, CITED2, FAM25A, ZNF117, AAK1, KRT80, TRNP1
Column: 41392_2023_1511_MOESM2_ESM.xlsx-E6b_Regulatory_unit_top_genes-Unnamed_359
Caption: to various clusters using well-established sets of marker genes (Fig. 3c and Supplementary Data **1**)  Supplementary Data 1

Genes (50): LAMA5, MMP14, IER3, MAGI3, FAM107A, TCIM, GPRC5B, PDCD7, PER1, AKAP17A, EPAS1, ID1, ZBTB7B, RUNX2, MPV17L, IRF2BP2, ANKDD1A, PLEKHH3, PTN, PLEKHH1, ARHGEF12, ADGRG1, ASPH, SIRAL2, H3-5, CTNND1, JUNB, ZFP36L1, ZBTB7A, SORD, SHISA5, PRKAR2B, PAX7, CNOT12, POR, TFCP2L1, SEMA3F, SUSD3, PROM2, SDC1, BHLHE40, PIM3, BTG1, MAP3K1, SIK1, ARRDC3, LNX2, H6PD, CARD19, AQP3
Column: 41392_2023_1511_MOESM2_ESM.xlsx-E6b_Regulatory_unit_top_genes-Unnamed_360
Caption: to various clusters using well-established sets of marker genes (Fig. 3c and Supplementary Data **1**)  Supplementary Data 1

Genes (44): KIAA0319L, SLC4A4, RIMS1, PRR15, ECE1, C19orf73, SEL1L3, CUX1, PRKCD, EPAS1, ZNF257, CPD, CAMK1D, DHCR24, ST6GALNAC1, UAP1, USP54, NOL4L, ADCY2, ARFGEF3, SLCO4C1, NHERF2, EIF2AK4, WBP1L, ANK3, PKIB, SETD5, PRSS23, CHL1, SDK1, NFIA, RBPJ, ALCAM, STEAP2, PLCB4, CYP2F1, SELENBP1, KBTBD6, HS3ST1, AUTS2, FOXN3, HYAL1, DDR1, ADAM28
Column: 41392_2023_1511_MOESM2_ESM.xlsx-E6b_Regulatory_unit_top_genes-Unnamed_361
Caption: to various clusters using well-established sets of marker genes (Fig. 3c and Supplementary Data **1**)  Supplementary Data 1

Genes (48): ARHGAP9, LIMD2, CKLF, APBB1IP, CD48, PTPRCAP, RCSD1, MYO1G, IL10RA, RAC2, IL16, HCST, ABI3, ANKRD44, CYTIP, NARS2, FGF13, TBC1D10C, PTPRC, PRKCB, ARHGAP15, IL32, ICOS, PREX1, STK17B, CORO1A, CELF2, LAT, SH2D4B, FYN, RHOF, STK4, DENND1C, FYB1, PTPN7, LFNG, MYO1F, JAML, RASAL3, CD2, IKZF1, TRAF3IP3, ITGA4, TAGAP, CD3D, CCL5, IL2RG, GNG2
Column: 41392_2023_1511_MOESM2_ESM.xlsx-E6b_Regulatory_unit_top_genes-Unnamed_362
Caption: to various clusters using well-established sets of marker genes (Fig. 3c and Supplementary Data **1**)  Supplementary Data 1

Genes (48): CLK2, MEF2C, SPIB, CD83, NFKB1, NR4A3, CSF2RA, MEI1, IRF7, PNOC, PLEK, HERPUD1, STK4, CCR7, IL3RA, ISG20, GZMB, IL2RG, GPR183, JCHAIN, REL, CXCR4, CST7, IRF4, RUBCN, PDE4B, MYBL2, MZB1, PIM2, GADD45B, SLAMF7, CREM, TNFRSF17, DERL3, IL4I1, FKBP11, RELT, SSR4, EDEM1, OR4C6, HSP90B1, TNFAIP8, SCT, ITM2C, CD79A, CXCR3, ID2, PDK1
Column: 41392_2023_1511_MOESM2_ESM.xlsx-E6b_Regulatory_unit_top_genes-Unnamed_363
Caption: to various clusters using well-established sets of marker genes (Fig. 3c and Supplementary Data **1**)  Supplementary Data 1

Genes (43): ATP1B1, NR2F6, AP1G1, KIF13B, ZNF594, SLC6A6, SBNO2, ST6GAL1, CBX4, CASZ1, ZNFX1, H6PD, ZNF740, FOXA1, TAOK2, AHCYL1, CAMK2D, EXOC7, TAPBP, CTDSP1, ARHGAP35, MEX3D, ABHD2, ARSD, BCAS1, RHOB, IKZF4, ETV6, STRN3, LASP1, JUND, MTHFR, ZBTB7A, AGPAT3, CLTC, TLE5, BHLHE40, MGRN1, VMP1, ABR, MIDN, UGCG, STAT6
Column: 41392_2023_1511_MOESM2_ESM.xlsx-E6b_Regulatory_unit_top_genes-Unnamed_364
Caption: to various clusters using well-established sets of marker genes (Fig. 3c and Supplementary Data **1**)  Supplementary Data 1

Genes (40): NREP, MYBPC3, PSMB9, TVP23B, RAPSN, OBSCN, ACBD7, SULT1E1, FAM167B, ZFY, EIF1AY, TMSB4Y, SART3, KDM5D, EDN3, SUPT6H, ZC3H11D, DNASE1L3, DONSON, PSPH, SH3YL1, RBM44, LRRC42, IFITM1, NLGN4Y, MRC1, RMDN2, SLC34A2, FGL2, LRRC75A, FDFT1, HLF, DDX3Y, PROSER2, USP9Y, UTY, HLA-G, CSF1R, GSTT1, NLRP12
Column: 41392_2023_1511_MOESM2_ESM.xlsx-E6b_Regulatory_unit_top_genes-Unnamed_365
Caption: to various clusters using well-established sets of marker genes (Fig. 3c and Supplementary Data **1**)  Supplementary Data 1

Genes (45): PTGER4, CCL3, FOSB, PARD3B, NFKBID, OPRL1, KLF6, SPRED1, JUN, CD83, BTG2, CD69, CCL4L2, INHBA, HK3, IFNG, CCL3L3, RASSF4, GPCPD1, MMP19, SLFN11, MRC1, SLC2A3, SLAMF8, EGR2, ANKRD28, CCL3L1, TNF, CXCL3, EGR3, CAPN11, FOS, LCP1, CCL4L1, SLC1A3, CTSZ, TNNI2, IGSF6, XCL1, BHLHE41, MNDA, RASGEF1B, DPYS, EGR1, RND3
Column: 41392_2023_1511_MOESM2_ESM.xlsx-E6b_Regulatory_unit_top_genes-Unnamed_366
Caption: to various clusters using well-established sets of marker genes (Fig. 3c and Supplementary Data **1**)  Supplementary Data 1

Genes (50): SCT, ATAD3A, RRM2, IRF8, DUT, TCF19, RRM1, DEK, CDK4, BCL7C, TK1, ASF1B, IRF7, ADA, MYBL2, ADGRF4, TYMS, IRF4, LTB4R, PCLAF, NDUFAF8, NUDT1, POLQ, DNAJC9, WDR76, UBE2S, ZWINT, CHEK1, FANCD2, CENPN, CDC45, LAD1, S100A2, ZNF367, MCM2, CLSPN, GINS1, FOXM1, LILRA4, RAB38, GGCT, MCM4, ATAD5, PCNA, BRIP1, PAXX, LSM2, E2F2, ESCO2, H2AZ1
Column: 41392_2023_1511_MOESM2_ESM.xlsx-E6b_Regulatory_unit_top_genes-Unnamed_367
Caption: to various clusters using well-established sets of marker genes (Fig. 3c and Supplementary Data **1**)  Supplementary Data 1

Genes (41): STX18, ABCC2, ZNF548, CACNA1D, NUP155, ANLN, CCDC171, SGK3, CCDC77, RNF6, TCFL5, FANCI, ZNF77, PITPNM1, HEATR5A, MTNAP1, REPIN1, RAD17, SASS6, TMEM39B, NBPF1, JAG1, PFKFB3, ABLIM2, EVL, MTF1, TCEANC2, PNMA8A, CDAN1, KIF24, ZDHHC23, CLDN12, SHCBP1, ZNF487, USP13, E2F7, CDKN2D, TCF7, ZDBF2, MUC12, LIN52
Column: 41392_2023_1511_MOESM2_ESM.xlsx-E6b_Regulatory_unit_top_genes-Unnamed_368
Caption: to various clusters using well-established sets of marker genes (Fig. 3c and Supplementary Data **1**)  Supplementary Data 1

Genes (32): ANKRD31, TRIM46, WIPF3, RADX, GP5, ATP6V0D2, CLSTN2, FBXO48, ATL1, ZNF846, ARL6, HES2, CRADD, FAM151B, ZNF678, CYP20A1, HIVEP1, ACOT11, SLC6A4, STC1, PPP3CB, ZNF507, ATPSCKMT, CSF1, TEX46, GPRIN3, CYP2C8, TDRP, AMT, TIGD4, DZIP1, BBS9
Column: 41392_2023_1511_MOESM2_ESM.xlsx-E6b_Regulatory_unit_top_genes-Unnamed_369
Caption: to various clusters using well-established sets of marker genes (Fig. 3c and Supplementary Data **1**)  Supplementary Data 1

Genes (38): LINGO4, PLXNA2, SLC25A28, PCP4L1, ALDH3B2, USP38, HPS6, C6orf141, CROT, POLR1F, HNRNPA1L2, DCBLD2, ZCCHC4, CPA4, CHD7, GLI4, RAB23, RINT1, LRRC40, MTHFSD, AMBRA1, ITGB7, OAZ3, DBNDD1, FJX1, FSTL3, AUNIP, WDR19, MAP3K6, SPATA24, KIFC2, DGKQ, KLHL32, FBXO30, PDE10A, B3GNT8, RIPK4, CGRRF1
Column: 41392_2023_1511_MOESM2_ESM.xlsx-E6b_Regulatory_unit_top_genes-Unnamed_370
Caption: to various clusters using well-established sets of marker genes (Fig. 3c and Supplementary Data **1**)  Supplementary Data 1

Genes (40): CCDC50, TPSAB1, CPA3, PNOC, PPP1R14B, RNASE6, NIBAN3, CDH23, LILRA4, BLK, ARPP21, ASPNAT, PLD4, PTPRS, WDFY4, RASGRP2, GAPT, ITM2C, MYOC, IL18RAP, SMPD3, SLA2, IL18R1, CXCR3, SLC8A3, TLR10, NUP42, HPGDS, PRKCB, CDK15, GZMB, GHRL, ERN1, LTC4S, MPEG1, SLC18A2, TMOD1, P2RY14, USP32, HOXB9
Column: 41392_2023_1511_MOESM2_ESM.xlsx-E6b_Regulatory_unit_top_genes-Unnamed_371
Caption: to various clusters using well-established sets of marker genes (Fig. 3c and Supplementary Data **1**)  Supplementary Data 1

Genes (34): SLC5A8, PEBP1, GPR75-ASB3, LHFPL7, LAMP2, KAT5, LRRC26, IVNS1ABP, NDUFA1, HSD11B2, STATH, TIMM21, OXT, RTN3, CLN5, RBP1, KLHDC1, MIA, PNPLA7, PTP4A1, LXN, TFCP2L1, UTP4, CD46, CLU, NAF1, CXCL5, RGCC, PFKM, SLC25A37, MEIS2, FAM107A, ZNF548, ABCD2
Column: 41392_2023_1511_MOESM2_ESM.xlsx-E6b_Regulatory_unit_top_genes-Unnamed_372
Caption: to various clusters using well-established sets of marker genes (Fig. 3c and Supplementary Data **1**)  Supplementary Data 1

Genes (46): BCL11B, RGL4, CD40LG, GZMM, SH2D2A, CD247, CD3E, STK17B, CD8B, LTB, VASH1, TRAF3IP3, NDUFAF5, CXCR6, ACAP1, CD3D, CALHM6, IL32, CD3G, CCR6, PTPN7, COXFA4L3, CD7, GZMA, LCK, STAT4, CD2, UBASH3A, ST8SIA1, ITK, LEKR1, GRAP2, NGEF, CORO1A, GPR155, KLRB1, CYTIP, GPR171, KLRC1, CD69, RHOH, CCL5, SIT1, WNT10A, IL2RG, PTPRCAP
Column: 41392_2023_1511_MOESM2_ESM.xlsx-E6b_Regulatory_unit_top_genes-Unnamed_373
Caption: to various clusters using well-established sets of marker genes (Fig. 3c and Supplementary Data **1**)  Supplementary Data 1

Genes (45): UBASH3A, TNNT1, HAS3, GNLY, CX3CR1, LAX1, JAKMIP1, TBC1D10C, S1PR4, NMUR1, XCL1, GPR82, CD7, GZMA, SKAP1, SH2D1A, TOX, GZMM, IL2RB, SPON2, GZMK, CD160, STARD3NL, RAC2, CD247, LTB, FCRL6, TDRD12, TXK, XRCC2, CD3E, FBF1, NCAM1, NKG7, KLRD1, GZMH, TRAF3IP3, ARHGAP9, CTSW, FASLG, CD244, CMC1, LAIR2, TBX21, ADGRG5
Column: 41392_2023_1511_MOESM2_ESM.xlsx-E6b_Regulatory_unit_top_genes-Unnamed_374
Caption: to various clusters using well-established sets of marker genes (Fig. 3c and Supplementary Data **1**)  Supplementary Data 1

Genes (42): MAP3K7CL, KIF13A, ZNF254, BRIP1, KLHL25, SEC61A2, CHAC2, TRPM7, VDR, SALL2, CFTR, IFNG, DSP, NLRX1, KRT6B, POLR3B, SHISA9, ADNP2, KRT6A, PRLR, GXYLT2, ZNF585A, PM20D2, FOXRED2, RASGRP1, PKP1, GNGT1, POSTN, DUSP2, UTP4, RILPL1, SCNN1B, TTI2, SAMD10, EVC, THOC5, GRK4, ZDHHC14, TIGD1, GPAT2, PGAP2, ARAP3
Column: 41392_2023_1511_MOESM2_ESM.xlsx-E6b_Regulatory_unit_top_genes-Unnamed_375
Caption: to various clusters using well-established sets of marker genes (Fig. 3c and Supplementary Data **1**)  Supplementary Data 1

Genes (49): MCCC1, CDK4, C1QBP, DAB1, ESD, UTP14A, IMPDH2, SOX4, CRYM, FBXO10, ATP5F1A, CKMT1A, MACROH2A2, NDUFA10, SLC25A5, ADH5, RSL1D1, NDUFB5, ANXA1, MYC, EIF2A, LDHB, UQCRC2, SIRT5, NIFK, UQCRC1, ATP5F1B, ARV1, EIF3D, GSTM5, SLC25A6, TUBB, MFAP2, CD9, PLTP, NOB1, APEX1, OLFM2, EIF3E, NPM1, ATP5F1C, EIF4A1, PPA1, ALDH2, HNRNPA1, SERPINB4, PRMT1, CCT3, GEMIN2
Column: 41392_2023_1511_MOESM2_ESM.xlsx-E6b_Regulatory_unit_top_genes-Unnamed_376
Caption: to various clusters using well-established sets of marker genes (Fig. 3c and Supplementary Data **1**)  Supplementary Data 1

Genes (50): ZFP36L2, BLOC1S2, F8A1, PITHD1, PYURF, CNBP, PPIL1, HEBP1, AP2M1, POU2AF3, CD36, TDP2, POU2F3, TMEM109, PCNP, SNX17, RNF187, SDHD, EIF1, NT5C3B, VMA22, S100A10, TOMM40, HNRNPA1, PABPC1, CREG1, CIRBP, TMEM108, EEF1A1, LYAR, TSC22D3, RTF2, MAF1, PFDN1, RAD23A, ATP6V0B, PEPD, UBALD1, RAB5C, YBX1, EIF3H, RNPS1, SLC39A1, SNX3, CCNI, RPA2, SBDS, C8A, HADHA, LDHA
Column: 41392_2023_1511_MOESM2_ESM.xlsx-E6b_Regulatory_unit_top_genes-Unnamed_377
Caption: to various clusters using well-established sets of marker genes (Fig. 3c and Supplementary Data **1**)  Supplementary Data 1

Genes (51): PGRMC1, CFH, ATP1B3, SMARCA1, ANKH, SPINT2, SLC39A1, LAPTM4A, ZFYVE21, YIPF3, EFEMP1, SLC75A1, GALNT18, LAMB3, ITM2B, EPCAM, SDR16C5, PLAU, AKR1B1, ITGB4, STING1, HSD17B12, OS9, LAMP1, NFIB, UBC, CLSTN1, SEC62, CMTM8, PKM, CD9, SYPL1, GPR108, PTK7, BCAM, TM2D3, LTBP4, SERPINF1, AKR1C1, KRT15, TMEM98, SYNE2, ATP1A1, PDIA6, EFEMP2, RCN1, APLP2, FKBP9, LGALS3BP, SLC1A5, APP
Column: 41392_2023_1511_MOESM2_ESM.xlsx-E6b_Regulatory_unit_top_genes-Unnamed_378
Caption: to various clusters using well-established sets of marker genes (Fig. 3c and Supplementary Data **1**)  Supplementary Data 1

Genes (45): SMARCA5, ZNF383, PPP2R5E, HERC2, CTU1, ANKRD11, POLE3, WWP2, USP16, UBN1, HGSNAT, PDCD11, VPS53, SRRM2, ZRANB2, ICE2, ARSD, FUS, EPC1, GUCD1, BDP1, RRBP1, IARS1, KMT2A, RBM27, PPP1R10, TRIM62, DDX17, DUS1L, YME1L1, NOM1, SUCO, HDLBP, DNMT3A, TNRC6B, N4BP2L2, RANBP2, NUDT3, BLTP2, PRDM2, ARCN1, FAM111A, CDK12, CEBPZOS, MED1
Column: 41392_2023_1511_MOESM2_ESM.xlsx-E6b_Regulatory_unit_top_genes-Unnamed_379
Caption: to various clusters using well-established sets of marker genes (Fig. 3c and Supplementary Data **1**)  Supplementary Data 1

Genes (48): CCDC40, TTC21A, CCDC190, LRRC49, DTHD1, KCNE1, CCP110, BCO2, CLHC1, MAP3K19, TMT1A, CFAP70, SYNE1, IFT122, ZNF440, FAM227A, DNAAF1, DNAH11, CDHR4, DNAH12, DNAH5, FHAD1, RABL2B, DNAH7, METRN, CFAP54, NEK1, SPATA6L, INTU, BEST4, ABCA13, CCDC170, AKAP9, CAPS2, ERICH3, FAM221A, ZBBX, TMEM67, CCDC39, TPPP3, FRMPD2, RP1, TMEM154, SPAG17, CEP126, CFAP251, CDS1, CCDC30
Column: 41392_2023_1511_MOESM2_ESM.xlsx-E6b_Regulatory_unit_top_genes-Unnamed_380
Caption: to various clusters using well-established sets of marker genes (Fig. 3c and Supplementary Data **1**)  Supplementary Data 1

Genes (45): FBLN2, FEZ1, CBR3, PCOLCE, GDF10, TULP3, SGCA, MXRA8, SP5, DPT, SLC37A2, ANTXR2, MEST, OLFML3, FBLN5, COL6A1, UBOX5, C1R, OLFML2B, ZHX2, MFAP4, FDCSP, FCHSD1, FBLN1, COL5A3, GJC3, TFF1, CD248, TMEM119, FAM3B, NKX3-1, PXK, MMP2, RASGRF2, COL8A1, WNT10A, ITGA1, OSR2, ZDHHC24, PLA2G2A, CLDN22, ATPAF1, SRPX, RCN3, CMTM3
Column: 41392_2023_1511_MOESM2_ESM.xlsx-E6b_Regulatory_unit_top_genes-Unnamed_381
Caption: to various clusters using well-established sets of marker genes (Fig. 3c and Supplementary Data **1**)  Supplementary Data 1

Genes (42): GNB5, POGLUT1, FUT8, ZFYVE9, NPNT, KBTBD6, COLQ, ZNF860, CCDC68, LMOD3, DIP2C, LRP5, ARNT, PTGDR2, UTP20, NAGLU, FOXE1, LTV1, S100A5, CBS, WLS, ZNF566, B3GNT6, SHROOM1, SLC24A3, FGFR1OP2, CLCF1, KLHL22, DCSTAMP, DPPA4, ADAMTSL5, FAM177B, MLLT3, METTL25, CEACAM6, TBC1D8B, PLCXD1, GSG1L, TAC3, RFX7, SMPD3, NAB2
Column: 41392_2023_1511_MOESM2_ESM.xlsx-E6b_Regulatory_unit_top_genes-Unnamed_382
Caption: to various clusters using well-established sets of marker genes (Fig. 3c and Supplementary Data **1**)  Supplementary Data 1

Genes (35): PURB, HSD17B14, MYH11, FAM220A, AGPAT5, TRRAP, C2CD4D, TLR5, STIMATE, ZNF576, DDX20, MAST1, ADM2, TFR2, MRE11, GABRB3, CLP1, KRT16, NUDT11, PDE6B, GPM6A, GLS2, H3-5, PLEKHG5, PHLDB3, NLRP12, P2RY14, ATP8B2, INSM1, GSTCD, GPKOW, DUSP8, POLN, LPGAT1, LRFN4
Column: 41392_2023_1511_MOESM2_ESM.xlsx-E6b_Regulatory_unit_top_genes-Unnamed_383
Caption: to various clusters using well-established sets of marker genes (Fig. 3c and Supplementary Data **1**)  Supplementary Data 1

Genes (51): HEBP2, PTP4A2, WASL, LMO7, SORBS2, ARFGEF1, MUC1, ANPEP, PNPLA8, MON2, S100P, KRAS, ZNF778, EFCAB14, RRBP1, PRSS23, SEC31A, JMY, R3HDM4, MACC1, SCNN1A, IRF1, RDH10, EDEM3, B4GALT4, RFK, AHCYL2, KIF13B, PEX13, YWHAZ, CD55, ZBTB38, F3, SET, SAT1, SLC31A1, CASP7, SYTL2, RNF145, RBM47, IRS2, LYPD6B, ADAR, UGCG, CDC42BPA, TMEM165, BAZ1A, CEACAM5, OPA1, DENND1B, CP
Column: 41392_2023_1511_MOESM2_ESM.xlsx-E6b_Regulatory_unit_top_genes-Unnamed_384
Caption: to various clusters using well-established sets of marker genes (Fig. 3c and Supplementary Data **1**)  Supplementary Data 1

Genes (50): LRRC1, KANK1, PIK3IP1, PABPC1, SHISA4, IP6K2, NCOA7, HLA-DPB1, SRRM3, CLDN1, LGALS7B, SSBP2, RNF24, KLF5, JUNB, GLUL, HIGD2A, LRATD1, RGS2, CMYA5, UBAC2, LPAR2, PTPRZ1, CIB2, SOX2, CNN2, MFSD2B, LRRC2, CEBPD, OXT, EGFR, C5orf63, MUC5B, HPGD, EFNA1, RRAS2, ZC3H12A, MPZL2, SELENOP, KIFC2, MID1, PLCD1, ZFP36L1, BPIFB2, H3-3B, AVIL, TSC22D1, NBL1, HDAC11, ELF3
Column: 41392_2023_1511_MOESM2_ESM.xlsx-E6b_Regulatory_unit_top_genes-Unnamed_385
Caption: to various clusters using well-established sets of marker genes (Fig. 3c and Supplementary Data **1**)  Supplementary Data 1

Genes (40): TFF1, GCNT3, BPIFB2, ACVR1C, RWDD2B, ACSL5, AZGP1, SYNE4, PNKP, BAALC, PLCD3, ZFP3, ABCA2, ADARB2, C2CD4D, CA2, LGR6, PRDM15, ITLN1, SDC2, MUTYH, FBXL14, EXOC2, CLGN, ALDH1L2, ZNF845, REG4, MARVELD1, HSD17B3, RASD1, APBB3, GBP6, PRDX4, CGREF1, MPPED1, ANG, TBL2, GNA14, NXPE2, PYCR1
Column: 41392_2023_1511_MOESM2_ESM.xlsx-E6b_Regulatory_unit_top_genes-Unnamed_386
Caption: to various clusters using well-established sets of marker genes (Fig. 3c and Supplementary Data **1**)  Supplementary Data 1

Genes (44): LPIN1, TMPRSS11B, AAK1, ABCB9, MUC21, TMEM40, PITX1, ARL4C, CTC1, TINCR, PLAT, LY6K, AVPI1, BPGM, HPR, H2AC25, ZG16B, CWH43, FAM25A, TRNP1, AKR1B1, ATG9B, SGTA, IL2RG, PDE9A, ZNF117, KIFC3, NCOR2, NOTCH4, FOXE1, TCP11L2, CAMK2N1, FBXO32, SH3BP5L, SRD5A3, ECM1, MAP1LC3A, TMPRSS11E, DUSP14, TMPRSS2, MYEOV, RNASE7, SPSB3, H4C8
Column: 41392_2023_1511_MOESM2_ESM.xlsx-E6b_Regulatory_unit_top_genes-Unnamed_387
Caption: to various clusters using well-established sets of marker genes (Fig. 3c and Supplementary Data **1**)  Supplementary Data 1

Genes (49): BLTP1, SETD2, CHIC1, SPEN, ARGLU1, ZNF638, STON2, MYO9A, TNFRSF10D, CCNL1, YTHDC1, BAZ1B, NFAT5, TLE4, ASH2L, JMJD1C, KMT2C, KMT2A, RUFY3, ERCC6L2, PLAU, RESF1, ASH1L, NIPBL, TRIM31, GOLGA4, SMC5, YTHDC2, MUC16, CHD2, PHF3, TAX1BP1, PPP4R2, LMO7, ESCO1, CREBRF, CHD1, CENPC, NCOA7, SYTL2, EHF, GABRE, STK17A, BAZ2B, EPC1, WAPL, EPS8, GOLGB1, DDX17
Column: 41392_2023_1511_MOESM2_ESM.xlsx-E6b_Regulatory_unit_top_genes-Unnamed_388
Caption: to various clusters using well-established sets of marker genes (Fig. 3c and Supplementary Data **1**)  Supplementary Data 1

Genes (49): NR2F2, FAM241A, ANKRD29, ZNF385D, GNG11, MYCT1, OLFM1, GARRE1, TSPAN12, ZNF470, CCDC68, SAMD5, F8, LDB2, ABCB1, TFPI, TCF4, CYYR1, TEK, CAV1, DLL1, MCTP1, MINDY4, PRKCH, MRTFB, CYSLTR1, KIAA0040, RAPGEF5, TAMALIN, PTMA, UACA, GFRA1, ARHGAP29, ZEB1, LIFR, MEF2C, LAMC1, KIF26A, UTY, MMRN1, TGFBR3, PCDH17, RAB3C, JCAD, SEMA6A, COL6A1, KDR, CCDC50, CNN3
Column: 41392_2023_1511_MOESM2_ESM.xlsx-E6b_Regulatory_unit_top_genes-Unnamed_389
Caption: to various clusters using well-established sets of marker genes (Fig. 3c and Supplementary Data **1**)  Supplementary Data 1

Genes (47): DUOXA2, A2ML1, ZNF510, VWA1, FBXL18, GBA1, KBTBD6, CMTR1, TRMT13, CXCL1, DUSP5, OAS1, SOCS2, HPGD, SOCS3, THAP3, SPRR2A, DHX35, KLK13, ZC3H12A, RHCG, PLAT, EAF1, IRF1, SLC12A6, EVA1B, REL, UNC13D, H2AC18, ETS2, TTC22, MTHFR, NFKBIA, LONRF1, HSPA6, HAP1, THSD1, BCL3, KSR1, PLCL2, NCOA7, EPHX3, PEA15, LFNG, SPRR2D, ZNF532, STRC
Column: 41392_2023_1511_MOESM2_ESM.xlsx-E6b_Regulatory_unit_top_genes-Unnamed_390
Caption: to various clusters using well-established sets of marker genes (Fig. 3c and Supplementary Data **1**)  Supplementary Data 1

Genes (44): KLF4, FNIP1, TSC22D2, MAP1LC3B, CREM, SNAI1, VRK2, SERTAD1, JUN, APOD, S100A12, BIN1, NABP1, PIM1, ADCY1, OSBPL8, MSANTD3, ITGA8, TMCC3, ZP1, CREB5, DDIT3, GADD45B, SMIM29, KLF10, ARID5A, DDX60L, UPP1, IL6R, ABCD1, SESN2, KLF6, ZNF461, SMAD7, SNRNP27, OGFOD1, TSC22D3, ATF3, PNPLA1, ULBP2, ARMCX1, SGPP1, FGFBP2, SBDS
Column: 41392_2023_1511_MOESM2_ESM.xlsx-E6b_Regulatory_unit_top_genes-Unnamed_391
Caption: to various clusters using well-established sets of marker genes (Fig. 3c and Supplementary Data **1**)  Supplementary Data 1

Genes (51): PGAM1, PCDH9, EDN1, TICAM1, KRT6B, GJB3, CYB5R2, COPZ2, CXCL1, TXN, S100A2, SPINK6, ZNF750, HSD17B1, SPRR1B, SMG9, SEC24C, SORBS2, DSC3, SERPINB5, SHROOM1, LYPD3, OVOL1, CDC42EP1, CRABP2, AP5B1, DSG3, TRIM7, H3-5, GJB2, MPRIP, DDX21, S100A16, SEMA7A, HDAC9, KRT6A, SFN, S100A14, NECTIN1, LIF, CLDN4, CHST2, FGFBP1, TGM1, CDH3, SERPINB2, CIART, MED8, BCL10, PROSER2, S100P
Column: 41392_2023_1511_MOESM2_ESM.xlsx-E6b_Regulatory_unit_top_genes-Unnamed_392
Caption: to various clusters using well-established sets of marker genes (Fig. 3c and Supplementary Data **1**)  Supplementary Data 1

Genes (47): GNG11, JCHAIN, KDR, IFITM3, TEK, CD93, AQP1, STAB1, IFITM2, MEF2C, MEI1, C1orf54, HLA-DPA1, CAVIN1, CLEC1A, TCF4, CYP39A1, NOS3, ABCB1, ENTPD1, TM4SF18, LDB2, SPARCL1, DGKE, MS4A6A, LIMD2, MZB1, TNFRSF17, ZEB1, CUBN, ANKRD29, S100A12, CAV1, HLA-DPB1, FCER1A, FGL2, CACNA2D3, RNASE6, FAM13C, ETS1, COXFA4L2, PALD1, CD79B, GIMAP7, AP1S2, ARHGAP29, ZNF71
Column: 41392_2023_1511_MOESM2_ESM.xlsx-E6b_Regulatory_unit_top_genes-Unnamed_393
Caption: to various clusters using well-established sets of marker genes (Fig. 3c and Supplementary Data **1**)  Supplementary Data 1

Genes (49): NFE2L2, PTEN, EIF3CL, HESX1, TXN, CD9, RIMOC1, SRD5A1, E2F7, UBE2V2, MAT2B, GLRX3, GTF2I, UMAD1, OLFML2A, STAT1, ZDHHC17, PSD, MTM1, MTSS1, ADNP, DZIP1, CORO2B, ACOT11, FOXK1, ORC4, SMAD4, KDM5D, SPON2, THAP6, JAG1, RAD54B, XPO1, HIF1AN, NBPF1, ZBTB44, SAAL1, EGFL6, ZNF571, OAT, ROBO1, PHF8, ZFR2, SNX31, TMEM200A, SLC44A1, N4BP2L2, MDN1, USP31
Column: 41392_2023_1511_MOESM2_ESM.xlsx-E6b_Regulatory_unit_top_genes-Unnamed_394
Caption: to various clusters using well-established sets of marker genes (Fig. 3c and Supplementary Data **1**)  Supplementary Data 1

Genes (44): C8orf82, ZSCAN32, ABCA4, UBD, ZMYM6, NFKB2, NINJ1, PGAM2, ASCC2, KLHDC7B, CSF3, ANKRD39, NCOA7, CYGB, TNIP3, BCDIN3D, CRX, ELP3, APOL3, NFKBIA, PDGFC, KIAA0040, DCHS1, IL17C, BIRC3, PRELID2, SAMD4A, ACTMAP, RELB, EVA1C, ZNF592, CYRIA, ICAM1, TNFAIP2, RASL10A, ARAP2, SCARB1, PIEZO1, PLEK, IQCN, NFKBIE, KDM6B, SLC2A6, TNIK
Column: 41392_2023_1511_MOESM2_ESM.xlsx-E6b_Regulatory_unit_top_genes-Unnamed_395
Caption: to various clusters using well-established sets of marker genes (Fig. 3c and Supplementary Data **1**)  Supplementary Data 1

Genes (50): PPCDC, PLAT, CRB3, PNP, CLDN4, VSIR, TNFRSF12A, SPRR2A, H3-3B, TRIM16, TACSTD2, SDR16C5, DAPK3, LMTK3, SFN, AFG2B, CLTB, KLK10, PRSS3, TRAPPC3, P2RY2, JUP, SRCAP, RHOD, PLAU, RBM34, UBE2S, NECTIN2, IL33R, OSMR, SERPINB2, SPINT1, ANXA11, SPRR1B, OAS1, KRT23, TXN, SDCBP2, IFFO2, S100A14, KRT7, VAMP5, SLC6A9, PCDH1, LYPD3, PROSER2, ANXA1, HMGA1, SLC52A3, MUCL1
Column: 41392_2023_1511_MOESM2_ESM.xlsx-E6b_Regulatory_unit_top_genes-Unnamed_396
Caption: to various clusters using well-established sets of marker genes (Fig. 3c and Supplementary Data **1**)  Supplementary Data 1

Genes (50): EPOR, COPE, CSNK2B, PCMT1, PDHB, TM7SF3, CD63, PSMA3, RER1, ARPC3, PSMB1, ANAPC10, PSMC5, SNX17, TMEM50A, ACOT13, SPESP1, BCAP31, DAD1, LYAR, PSMB3, TPRKB, GALM, VPS29, TALDO1, HYLS1, PSMC3, UFD1, ACTR10, ZMAT5, CDC20, ALDOA, CCT8, ROPN1B, COPS6, GET3, RAC1, SRR, ISYNA1, PPP1CA, PSMC1, PSMD8, MYL12B, HAUS7, NQO2, ATP6V0B, CLIC1, LGALS3, MTCH2, MYL12A
Column: 41392_2023_1511_MOESM2_ESM.xlsx-E6b_Regulatory_unit_top_genes-Unnamed_397
Caption: to various clusters using well-established sets of marker genes (Fig. 3c and Supplementary Data **1**)  Supplementary Data 1

Paper: PMC10256976 (part 8 of 42)
